Source: Rummagene, which extracts columns of genes from supplementary tables. Genes are given as human symbols even where the study used another organism, and not in the table's order.

Genes (13): SUCLG2, IDH1, CS, IDH2, MDH1, SDHA, FH, DLAT, ACLY, ACO2, MDH2, SUCLG1, PCK1
Column: 41467_2025_62731_MOESM7_ESM.xlsx-Fig_2-Unnamed_1

Genes (19): HDAC4, KAT2A, EP300, SIRT2, SIRT3, HDAC8, KAT2B, HDAC2, HDAC7, SIRT6, HDAC3, CREBBP, HDAC5, SIRT5, SIRT1, HDAC6, SIRT7, HDAC1, SIRT4
Column: 41467_2025_62731_MOESM7_ESM.xlsx-Fig_S9-Unnamed_10

Paper: PMC12381242
